Paper: PMC12764611
Gene lists read by software from the paper's tables and supplementary files (Rummagene). Names were converted to human gene symbols, whatever the organism studied; row order is not kept.

Column: 41467_2025_66490_MOESM1_ESM.pdf-1-IL-6
Genes (19): AHNAK, ANXA1, ANXA2, CARM1, CCN2, CTSB, DDX3X, GPX4, HMGB1, HSPA5, NEDD4, NFKB1, PCBP1, PKM, PRMT1, STAT3, TJP2, TNFAIP3, UBA6
